Paper: PMC13689732
Gene lists read by software from the paper's tables and supplementary files (Rummagene). Names were converted to human gene symbols, whatever the organism studied; row order is not kept.

Column: v1.xml-Table_3-Biomarker
Genes (8): AGT, CHI3L1, DKK3, FABP1, HAVCR1, IL18, LCN2, OLFM4
